Paper: PMC5609965
Source: Rummagene, which extracts columns of genes from supplementary tables. Genes are given as human symbols even where the study used another organism, and not in the table's order.

Column: oncotarget-08-63835.nxml--Protein
Caption: hematoxylin and permanently mounted. Detailed aspects for each antibody used are depicted in Table **3**  Detailed aspects for each antibody used in immunohistochemistryMCT1MCT2MCT4CD147CD44GLUT1CAIX
Genes (5): BSG, CA9, CD44, SLC16A7, SLC2A1
